Paper: PMC11149110
Source: Rummagene, which extracts columns of genes from supplementary tables. Genes are given as human symbols even where the study used another organism, and not in the table's order.

Column: cdr-7-12.nxml-Table_1-Unnamed_0
Genes (20): BCL2L1 BCL2A1 PYCARD TNFRSF9 BCL2 CASP5 MCL1 CASP3 BAD CASP1 TNFRSF21 CD70 BFAR CASP4 DAPK1 TP53 TNFSF8 GADD45A TNFRSF11B TNFRSF25
